Paper: PMC6689388
Source: Rummagene, which extracts columns of genes from supplementary tables. Genes are given as human symbols even where the study used another organism, and not in the table's order.

Column: peerj-07-7436-s012.csv--Unnamed_1
Caption: Raw data of PCR results of six crucial genes  Click here for additional data file
Genes (5): ENO3, ESR1, NCAPG, NDC80, ZWINT

Column: peerj-07-7436-s010.csv--Unnamed_1; peerj-07-7436-s010.csv--Unnamed_4; peerj-07-7436-s010.csv--Unnamed_6; peerj-07-7436-s010.csv--Unnamed_8
Caption: Centrality of nodes of PPI network  Click here for additional data file
Genes (113): ACSL4, ADH1B, ADH4, AKR1B10, ALDOB, ANLN, APOF, ASPM, BCHE, BIRC5, BLTP3A, BUB1, BUB1B, C7, C9, CAP2, CCL20, CCNB1, CCNB2, CDC20, CDK1, CDKN3, CENPF, CENPK, CENPU, CENPW, CNDP1, COL15A1, COL1A2, CTHRC1, CXCL12, CXCL14, CYP1A2, CYP26A1, CYP2A6, CYP2B6, CYP2E1, CYP39A1, CYP3A4, CYP4A11, DCN, DLGAP5, DPT, DTL, E2F8, ECT2, EGR1, ENO3, ESR1, EZH2, FCN2, FCN3, FOS, FOSB, FREM2, GHR, GINS1, GLYAT, GPC3, GYS2, HAMP, HAO2, HELLS, HGF, HGFAC, HHIP, HMMR, HOXA13, IDO2, IGF1, IGF2BP3, IGFALS, ITGA2, KIF14, KIF20A, KIF4A, KMO, LCAT, LPA, MAD2L1, MBL2, MT1F, MT1M, NAT2, NCAPG, NDC80, NEK2, NUF2, NUSAP1, PBK, PDGFRA, PRC1, PRR11, RACGAP1, RAD51AP1, ROBO1, RRM2, RSPO3, S100P, SACK1D, SERPINE1, SGO2, SLC22A1, SLCO1B3, SPINK1, SPP1, SULT1C2, TFE3, TOP2A, TTK, UBE2T, ZIC2, ZWINT

Column: peerj-07-7436-s009.csv--Unnamed_4; peerj-07-7436-s009.csv--Unnamed_6
Caption: Two modules of PPI network  Click here for additional data file
Genes (55): ACSL4, ANLN, ASPM, BIRC5, BUB1, BUB1B, CCNB1, CCNB2, CDC20, CDK1, CDKN3, CENPF, CENPK, CENPU, CYP1A2, CYP26A1, CYP2A6, CYP2B6, CYP2E1, CYP3A4, CYP4A11, DLGAP5, DTL, E2F8, ECT2, EGR1, ESR1, EZH2, FOS, HELLS, HGF, HMMR, IGF1, KIF14, KIF20A, KIF4A, KMO, MAD2L1, NCAPG, NDC80, NEK2, NUF2, NUSAP1, PBK, PRC1, RACGAP1, RAD51AP1, RRM2, SACK1D, SERPINE1, SPP1, TOP2A, TTK, UBE2T, ZWINT

Column: peerj-07-7436-s007.csv--Unnamed_0
Caption: Identification of DEGs  Click here for additional data file
Genes (157): ACSL4, ADGRG7, ADH1B, ADH4, AKR1B10, AKR1D1, ALDOB, ANLN, APOF, ASPM, BBOX1, BCHE, BCO2, BIRC5, BUB1, BUB1B, C3orf85, C7, C9, CAP2, CCL20, CCNB1, CCNB2, CD24, CD5L, CDC20, CDH19, CDHR2, CDK1, CDKN3, CENPF, CENPK, CENPU, CENPW, CLEC1B, CLEC4G, CLEC4M, CLRN3, CLTRN, CNDP1, CNTN3, COL15A1, COL1A2, CRHBP, CTHRC1, CXCL12, CXCL14, CYP1A2, CYP26A1, CYP2A6, CYP2B6, CYP2E1, CYP39A1, CYP3A4, CYP4A11, DCN, DLGAP5, DNASE1L3, DPT, DTL, E2F8, ECT2, EDIL3, EGR1, ENO3, ESM1, ESR1, EZH2, FCN2, FCN3, FOS, FOSB, FREM2, GBA3, GHR, GINS1, GLS2, GLYAT, GPC3, GPM6A, GYS2, HAMP, HAO2, HELLS, HGF, HGFAC, HHIP, HMMR, HOXA13, IDO2, IGF1, IGF2BP3, IGFALS, IL1RAP, ITGA2, JCHAIN, KCNN2, KIF14, KIF20A, KIF4A, KMO, LCAT, LIFR, LPA, MAD2L1, MAGEA6, MBL2, MT1F, MT1M, NAT2, NCAPG, NDC80, NEK2, NUF2, NUSAP1, OIT3, PBK, PCLAF, PDGFRA, PEG10, PGLYRP2, PLAC8, PRC1, PRR11, RACGAP1, RAD51AP1, RBM24, RETREG1, RIPOR3, ROBO1, RRM2, RSPO3, S100P, SACK1D, SERPINE1, SGO2, SLC22A1, SLC25A47, SLC44A5, SLCO1B3, SORL1, SPINK1, SPP1, SRPX, SULT1C2, TACSTD2, TENM1, THRSP, TOP2A, TTC36, TTK, UBE2T, UHRF1, ZG16, ZGPAT, ZIC2, ZWINT

Column: peerj-07-7436-s002.docx-0-Gene
Caption: using △△Ct method with β-actin as the reference gene. Primer sequences were listed in **Table S1**  Primers for real-time PCR  Click here for additional data file
Genes (6): CENPF, ENO3, ESR1, NCAPG, NDC80, ZWINT
